Source: Rummagene, which extracts columns of genes from supplementary tables. Genes are given as human symbols even where the study used another organism, and not in the table's order.

Genes (5): C3 C2 C5 C6 C4A
Column: materials-19-00191.nxml-Table_2-Carbon

Paper: PMC12786414
